Paper: PMC5999997
Gene lists read by software from the paper's tables and supplementary files (Rummagene). Names were converted to human gene symbols, whatever the organism studied; row order is not kept.

Column: zgfazz-14-11-874.nxml--Kinase_inhibition
Genes (5): EGFR, FLT3, FLT4, FLT1, RET
